Paper: PMC12804919
Source: Rummagene, which extracts columns of genes from supplementary tables. Genes are given as human symbols even where the study used another organism, and not in the table's order.

Column: 41419_2025_8241_MOESM9_ESM.xlsx-Sheet1-Gene
Genes (110): GBP2 CSTA ISYNA1 GSDMA TNRC6A MVP SEMA3C CPSF4 ERI1 ZCCHC3 TAGLN RTKN DCAF7 STX12 RC3H1 COL1A2 TNRC6B APOBEC3F PAAF1 BAG4 DSC1 STAT1 STK3 GSE1 SERPINB3 NES ATN1 RERE CDKN2AIP ALDH1A1 DLG1 DNPEP STAU1 TGM3 NFIB CASC3 GRN PAX9 BABAM1 PKP4 IRGQ TENT2 POM121C ZNF219 SERPINB4 CCN1 CFH RC3H2 HPR SRCIN1 RBBP6 ZNF318 NMI CCDC9 CAMK1D CAMK1 CRTC2 LGALS7 FBXO2 APOA1 ITGA5 PARD6B ARG1 PLPBP TAB2 COL1A1 SAMHD1 FLG EIF4ENIF1 TDRD3 SLAIN2 DERPC CNTNAP1 UCHL1 MRPL28 CNN3 CENPV MIDEAS CBS ZBED3 PATL1 NCOR1 HPX SERPINA1 CEP85 SHROOM3 ERAP1 STK4 GBP1 POM121 DNTTIP1 RPL22L1 APOBEC3D SCAF8 ZNF608 HP SAV1 ZNF609 ACSL1 CPSF1 JMJD1C PSMD1 PAX1 FBRS HELZ DYRK1A PLEKHA4 RBPMS2 SERPINB12 DYRK1B

Column: 41419_2025_8241_MOESM10_ESM.xlsx-Sheet1-Gene
Genes (473): COX6B1 MINK1 TTC4 NDRG1 MBNL3 SMAD4 LANCL2 SLC16A1 NDUFB7 SMYD5 SMARCA1 ARFIP2 OSBP RRP15 MT1X PIGS ASS1 CWF19L1 MPI STAT3 FAHD1 NOSIP C19orf53 BOP1 NTPCR NDUFAF7 MFAP1 RBM42 SRSF10 AKR7L B4GALT1 DDX56 IKBIP ZFP91 MRPS11 FAF1 KRAS QKI MBLAC2 EXOSC8 PHF5A LRRFIP1 TOE1 IMPA2 THOC3 PHPT1 BUD31 NDUFS8 HPD TEX10 UPF3B OASL SFXN3 ATP6V0A1 BTAF1 OTUD4 NT5C3A ATP2B3 GDA PPP1R2 CDK4 ANAPC1 WDR70 CARMIL1 INF2 L1CAM EXOSC3 ZC3H11A MAGT1 AARSD1 TPD52 CHMP4A SDF4 ADD1 LEO1 DPP9 BASP1 YTHDC2 SMYD3 PLOD2 ZC3H13 COX7A2L PTGES AKR1C3 PDE1A SLC30A1 ARL6IP1 DDX54 NNMT MYPN NACC1 FBXO4 TTC38 LGALS3 ATP5MJ GOLPH3 NOC4L MYO1B RPL39 ELP3 CLK3 MACROH2A1 NCAPD3 GDAP1 NDUFB9 PRIM1 PRPF38A COG7 NCAPG2 CAMK2B IREB2 DHRS1 ALPG NCOR2 DDX55 GSTM1 CPS1 RNASEH2B HPDL CRNKL1 MTCH1 ARHGAP18 P3H2 MPZL1 ARPC1A MRPS12 DFFA TRIP4 ANXA3 SMARCA5 GNL2 ITPR1 CAV1 CXorf38 CBLL1 CDK2 PRSS56 SORBS2 SUPT6H SKIC3 CHD2 RAB11FIP1 TNIK CNPY2 GIGYF2 KIF2C ADD3 NBN ACY1 PNN CDKN2A FANCI FLYWCH2 NCBP2 POLRMT FBL CSRP1 CARHSP1 KCTD12 NHP2 STAT5B MT1G USP47 PTCD1 METTL3 ZCCHC3 LIG1 SH3PXD2B ZNF207 DDX60 COPS7A DHFR TOP3B SPAG7 EXOSC4 HIP1 RFC3 ITGA3 SMARCA4 GPD1L KCTD16 NOP16 RFC2 ERGIC1 DHTKD1 PCNP ITIH2 ABCD1 ZC3H18 FANCD2 PAK1IP1 RP9 AURKA PPIL1 NTMT1 XAB2 PIGT ASCC3 NUMB GIPC3 NDUFA5 TACO1 OXNAD1 CD109 ZC3H4 NOP56 CD59 PPP2R5C ITPR2 SMAD2 GRB2 TMT1A CTNNA2 CA5B TK1 CARS2 POLD2 SERPINB5 FARS2 SMARCD2 NSRP1 SLU7 EPS8L2 MSI2 TASOR DDX47 PAPSS2 TBCC SDHC ROCK2 BAG3 ATP5MF KCTD3 NOP9 CMTR1 MCU MARCKS PPAN MRI1 CRMP1 DDB2 CBR1 OGT PREPL AQR MLH1 CDK13 TRIM26 GEMIN4 DCAF1 FAM120C PYM1 NUMA1 A2M GLYR1 IFI16 DHX57 SCO1 EML2 GPX1 DYNLT3 GOLGB1 CCDC43 PRIM2 PTPN12 PLP2 POLR2A UTP25 MYO1F TELO2 AFAP1 COX5A DHX36 PRP4K ARFGEF2 MCAM PC CPVL RMDN1 MRRF ASCC1 NR3C1 MAP7 MAP4K4 THOC6 RFC1 HLTF PRC1 CD55 FIS1 TDRD3 RNASEH2A CAVIN3 PPP4R2 TRIR WDR33 AKT1 HEATR5A SLTM XRCC1 TPMT SCFD1 CASC3 MISP PIK3C3 DNAJC9 ISOC1 NEDD1 S100A4 MOCOS MIX23 UBE4A TRIM29 MYO1E ABHD10 STK4 NUP153 CD44 MAGEB2 STOM ABCB10 TF PYCR3 COASY PKP3 GALM CDC123 NDUFAF2 TOP2B ALPP RBM6 GSTM5 GNPNAT1 POLR2E TBC1D4 DNAH8 NOP53 RNPS1 DIS3 PDLIM1 SNRPE TFAP2A CDC42BPB CA9 KYNU RIDA HGH1 COQ6 COQ8A TKFC MTR PRCC IVNS1ABP COX6C RPS29 PDCD4 TMED5 CFAP58 THOC1 HTATIP2 LIG3 VIRMA PLA2G4A RPS21 SLFN5 TXNDC9 VAC14 EBNA1BP2 BTF3 SNU13 MALT1 EIF2B3 TTC28 ALPI DIAPH3 ZC2HC1A RNF113A SMARCC2 HFE SMARCE1 SMARCA2 PACSIN3 PTP4A2 OTULIN CCDC9 TMEM160 FNBP4 KNOP1 MTOR NELFCD NT5DC2 PYCR2 EIF2B2 HSD17B8 TRA2A DDX18 MTARC1 CAVIN1 NDUFA12 UBR5 KRI1 EIF2B5 UBE2T PPP1R2B TLE3 RTKN IFIT1 SH3GL2 YTHDC1 CRIP1 RBM10 ITGA1 CD151 GTF2F2 SURF6 TOP2A PYCR1 NAPRT DHX38 CAPG SKIC2 SELENBP1 SMS POLD3 CAB39 PTS STAT5A CCDC50 ATP5ME FKBP1A SKIC8 MT2A STAU2 PRAF2 AKR1C2 PDE3A MGST1 ATXN2 PTP4A1 DERA RNF40 QNG1 GSTM3 RACGAP1 STAG2 ALKBH5 SMNDC1 GSDME UHRF1 WTAP BYSL NDUFB5 HTATSF1 PRSS21 SPECC1 THEM6 NOC2L POLDIP3 FTO LARP7 NUP160 SCARB1 MKI67 GTF2F1 RRP1 SUPT5H LAS1L ATP2B2 GAA POLA1 CBR3 DDX24 BST2

Column: 41419_2025_8241_MOESM11_ESM.docx-0-PSMD1
Genes (6): GAPDH RTKN ABCG2 PSMD1 CD274 SOX9
